Paper: PMC5131312
Gene lists read by software from the paper's tables and supplementary files (Rummagene). Names were converted to human gene symbols, whatever the organism studied; row order is not kept.

Column: srep38063-s2.xls-ST11-Unnamed_6
Caption: Supplementary Dataset 1
Genes (138): HTRA3, TTYH3, TP63, RAD54B, ARHGAP6, GLRA1, FRY, REP15, MYBL2, MICAL2, NTRK3, KNG1, LMNB1, CHST3, AKAP19, PREX1, PARPBP, SLCO2A1, SH2D1B, TC2N, DLG2, CX3CL1, ANXA13, KIF11, SLC4A5, UNC5C, ULBP1, BTLA, POF1B, PCSK9, PCLAF, CDH5, MCM10, UHRF1, SHCBP1, PCDHGA7, IQGAP3, KIF1A, NKG7, CEP55, ANLN, RRAGD, DEPDC1, SLC25A43, ADM, CYP3A5, KCNJ15, PRR11, CLSPN, ARHGAP19, SMPDL3B, RBM47, RMI2, ADCY7, KNL1, TMEM181, MXD3, ECT2, KIF23, E2F7, LCP1, F2, PCSK2, TTK, ASPNAT, LIMCH1, GINS1, IGSF10, SPATA13, TP73, MYCN, PIF1, MAPK10, BOLL, TCIM, TIPE1, CDK1, MAFA, F7, CENPP, BUB1B, IL6, ATP7B, HMGB2, ANKLE1, CD300LB, TPX2, FRMPD4, SERPINB8, OIP5, CNN1, SLC8A3, PHF19, IDI1, MNS1, SYNPR, NUF2, RAD51, CLDN22, KIF14, GLDC, LRP8, WDHD1, POLQ, TMPRSS11F, CAMK4, PITPNM3, SYK, LIPG, GNA14, GBP6, IGF1, SOX7, SGO1, DHCR24, OLFML2A, SHANK2, HORMAD2, CFAP263, SAPCD2, MIS18BP1, TOP2A, CENPN, ARL13A, MKI67, FZD6, RSPO4, IL33R, PCDHGA12, NEURL1B, CCDC180, TSLP, GALNT6, NEK2, CCNA2, PIK3CD, HMMR, TIMM8A

Column: srep38063-s2.xls-ST12-Unnamed_6
Caption: Supplementary Dataset 1
Genes (77): CAPN6, ICAM1, BCO2, RASGRF1, NEURL1B, SLC24A2, PRLR, WAS, TSPOAP1, SYNPR, FAM135B, NFATC2, PCDH9, GIPC3, TMEM181, DPEP1, LIPG, S100A14, LBP, MYL9, IL36R, TMIGD1, ELAPOR2, MARVELD3, IRAK3, MAP3K5, MYLK3, GPR17, TTYH3, ZDBF2, YY2, LIMCH1, CARD10, ATP1B2, ADGRE5, CRMP1, ASPNAT, CFAP44, CX3CL1, TP73, SERPINB2, IHH, RSPO4, KNG1, KCNMB3, GBP6, CXCL12, RBM47, FRMPD4, SGCE, MS4A2, RUFY4, SEMA3G, SSTR5, GRID1, RRAGD, ANO5, RGCC, PLS1, RASSF4, SOX5, ATP5MG, TCIM, MAT1A, PTPN22, SPINT1, FZD6, LAMA3, JAKMIP3, CBLN3, RAB39A, STAC2, MYCN, CCDC152, POF1B, SPATA13, CDH5
